Paper: PMC11772944
Gene lists read by software from the paper's tables and supplementary files (Rummagene). Names were converted to human gene symbols, whatever the organism studied; row order is not kept.

Column: mmc1.docx-0-Gene
Genes (5): TFPI, ICAM1, PROCR, TF, ACTB
